Paper: PMC11306215
Source: Rummagene, which extracts columns of genes from supplementary tables. Genes are given as human symbols even where the study used another organism, and not in the table's order.

Column: 41408_2024_1112_MOESM1_ESM.docx-1-Genes_analyzed
Genes (35): TP53, IDH2, WT1, CUX1, ETV6, CALR, SETBP1, KIT, FLT3, SH2B3, SF3B1, BCOR, ASXL1, RUNX1, TET2, KRAS, GATA2, DNMT3A, MPL, CBL, NPM1, IKZF1, JAK2, NF1, PHF6, U2AF1, CSF3R, SRSF2, PTPN11, ZRSR2, NRAS, EZH2, STAG2, IDH1, RIT1
